Paper: PMC10926223
Gene lists read by software from the paper's tables and supplementary files (Rummagene). Names were converted to human gene symbols, whatever the organism studied; row order is not kept.

Column: main.nxml-Table_2-Gene
Genes (5): CHRNA3, APOE, IL10, TP53, FOXO3
